Source: Rummagene, which extracts columns of genes from supplementary tables. Genes are given as human symbols even where the study used another organism, and not in the table's order.

Genes (47): IL17F, ERCC6L2, ST3GAL1, ROPN1L, GPR39, PIK3R1, JPH3, MYO10, RBMS1, TCERG1L, DLC1, ENPEP, MARCHF6, ANKRD35, NRXN1, CBLN4, PPL, TAOK1, ETV1, FBN2, CPNE4, SLC45A3, SERPINA1, DMRTA1, ANP32B, SEC11C, PLA2G2A, ZNF532, CCDC59, RPL10L, VCAM1, CADM3, PLTP, MYH3, DAPK1, UBN1, SENP6, NCAM2, TRPA1, BHLHE22, POU3F3, PCIF1, HHAT, JAKMIP3, ARNT2, FRMD1, RPS24
Column: 12881_2018_656_MOESM1_ESM.docx-0-Gene
Caption: rs28929474 (Glu342Lys) in alpha-**1**  Table S1. Association Results of the Top SNPs (P < 10− 4) with Post-bronchodilator FEV1/FVC. Table S2. Association Results of the Top SNPs (P < 10− 4) with Post-bronchodilator % Predicted FEV1.Table S3. Genotype Frequency of rs28929474 in SERPINA1 Stratified by GOLD Stages. Table S4. Prediction Models for Post-bronchodilator Lung Function Using Top 10 SNPs for Post-bronchodilator % Predicted FEV1.Figure S1. Joint analysis of the top10 SNPs for post-bronchodilator % predicted FEV1 in 1075 SPIROMICS non-Hispanic White smokers with COPD. (DOCX 141 kb)

Genes (47): ETV1, GLDC, JPH3, ENPEP, FUT9, DAPK1, CNTN3, SERPINA1, CLEC1A, MYH3, MARCHF6, VLDLR, ROPN1L, ADAM29, FRMD3, BNC2, DLC1, TCERG1L, SALL1, EPHA7, PCDH7, TIMP3, SLCO1A2, GPR39, NSF, LRP1B, HHAT, SLC24A3, DAB2, LPIN1, MN1, POLQ, SEC11C, PTPRU, LZTS1, MYO1E, NECAB2, QKI, SMC2, CYLD, ALAD, CLEC7A, VAPA, ECEL1, MICOS10, DGKB, MC3R
Column: 12881_2018_656_MOESM1_ESM.docx-1-Gene

Paper: PMC6090900
